Paper: PMC13690586
Gene lists read by software from the paper's tables and supplementary files (Rummagene). Names were converted to human gene symbols, whatever the organism studied; row order is not kept.

Column: 42255_2026_1615_MOESM1_ESM.pdf-10-PTPRM
Genes (24): APP CD22 CD48 CD86 CDH5 CHDH ESAM F11R FCER2 FN1 HGF IGF1 KIT NAMPT OCLN PECAM1 PROS1 PTPRC RNASE2 SELPLG SPP1 VEGFA VTN VWF
